Paper: PMC6344316
Gene lists read by software from the paper's tables and supplementary files (Rummagene). Names were converted to human gene symbols, whatever the organism studied; row order is not kept.

Column: v1.xml-Table_I-Target
Genes (11): CD19, CD4, CD44, CXCR5, FCER2, ICOS, ICOSLG, IL7R, PTPRC, SDC1, SELL
